Paper: PMC7027905
Gene lists read by software from the paper's tables and supplementary files (Rummagene). Names were converted to human gene symbols, whatever the organism studied; row order is not kept.

Column: FSB2-34-494-s006.docx-0-gene_name
Caption: no significant differences were observed in their expression levels among all categories (Supplemental Table **S1**)  Click here for additional data file
Genes (8): YTHDF1, YTHDF3, METTL14, FTO, ALKBH5, YTHDF2, METTL3, WTAP

Column: FSB2-34-494-s007.xlsx-supplemental_data-Supplemental_Data_Differentially_methylated_genes_DMGs_among_all_fetal_birth_categories
Caption: Click here for additional data file
Genes (1083): ANKRD9, TPM4, SLC27A4, SVEP1, SURF6, ZFP36L2, PIGQ, NUMBL, ARLN, ZDHHC4, MRM2, CLDN9, TMED5, DUSP8, NRN1, CFAP20, CIZ1, STX17, BOD1, TRAPPC10, MAGED2, FBLN2, IL1R1, CYP8B1, KLHL36, C6orf47, NOTCH2, OBSCN, PACSIN3, CABLES2, SMPD1, NARF, SGSM2, HSDL1, GPR17, EXOSC2, STK40, LNPEP, CUX1, PGBD2, DAB2IP, NHERF2, SGMS2, ZNF263, THNSL2, COL6A1, YY1, SH3BP2, DPH5, R3HCC1, DSC2, NSDHL, NAIP, PDE4DIP, PSMD5, GNE, SEC63, RPRD2, TMEM138, OGFRL1, UBP1, ADAMTS6, TCEAL8, PIK3C2B, ELOC, GIT1, YIPF6, ZBED6, KAT5, SPRED2, ECE1, TGFBR1, KDR, STC2, SERF1B, TUSC1, BLOC1S2, TRAPPC6B, F5, SRRM3, SSH2, RAB28, ACTN4, CCDC186, ASXL2, ZNF721, TMEM161B, PHLPP1, TEX2, MED13, SLC39A11, FDX1, HEMK1, APOE, IRF2BP1, ZNF674, IER2, FAM220A, KRABD3, ZNF862, GOLGB1, SLC6A4, HMCES, TXK, KMO, EHD2, IRF2BPL, OCIAD1, COL5A2, NDNF, P4HB, PDCD4, ISG15, USP40, PXDC1, SEMA3B, HIVEP1, TMEM263, TCEANC2, MRPL45, RNF208, ADO, A4GALT, CDK19, PKP2, PPTC7, PHF21A, UTP6, EFNB1, DENND2D, STK38, WDR89, ABCG1, PNN, GAA, LGALS14, ZBTB21, AURKAIP1, ABHD17A, SUMF1, DDX59, SELPLG, TRAF3, TBX2, TES, SLC39A6, UBE2G2, NCEH1, ZBTB41, TPBG, EPB41L5, FBH1, ARHGAP1, SLC7A6OS, ACOT2, YAP1, NUCKS1, KANK4, FOXC1, GATAD2A, CLDN1, HNRNPA0, FLYWCH1, MAP3K11, STARD10, INO80C, SH3PXD2A, TMUB1, CCN1, CYTH4, CAMLG, SENP2, MTMR10, METTL27, ADORA1, KDM5C, RABEPK, MAGEA10, ZCCHC24, NELFA, SDC3, ZNF93, FNTB, NCOA2, JAM3, ZNF75A, AREL1, PIP4P1, SLC38A1, ZNF593, STK38L, ATF1, AFAP1, GAB1, PITPNM1, CHCHD4, EIF2AK1, ZNFX1, REXO2, HMG20A, SLC25A37, C11orf24, ARMH3, SLC35C1, FOXO3, UBE2D1, DHRS13, MCAM, BACH1, UBXN7, APBA3, PHETA1, TIMM8A, FCGR3B, KRR1, ALKBH5, ADAMTS3, PPP2R2A, STARD4, ZNF282, METTL21A, TCF7L2, USF3, COL18A1, ARID3B, PFKFB4, NCBP2, HDAC6, FCHSD2, VAMP8, MLEC, MEX3D, GPBP1, HOMEZ, MLYCD, PEX14, TIGD2, RCAN1, INO80D, SNUPN, NOD1, USP48, LCP2, RANBP2, CCDC8, WDFY3, SEPHS1, THAP6, SLC16A3, HECTD4, NIPA2, DYNC1I2, STK11, BBIP1, YTHDF1, SLC2A3, PIK3C2A, ERAP1, ICAM1, ZNF814, ZNF267, CCDC43, RIOK1, AAK1, CYB561D2, IP6K1, TTC4, SOCS5, CDC73, KLF16, KIAA1143, S1PR1, LCOR, ZNF574, PRAG1, EDEM2, OXSR1, DUS4L, STX4, B3GNT2, CD93, FMN1, TCERG1, SETD1B, TAF12, VAC14, PIP5K1C, SLCO4A1, RAPH1, CCDC97, JPH2, SCARB1, CEBPB, EIF2B2, GRB14, PM20D2, PHC3, SOCS6, CNPY4, CTCF, CRK, CXXC1, ARMC5, IER5L, CAMK2G, TCF12, AIMP2, FRAT1, SLC30A6, SLC46A1, ACBD4, MTUS1, CCDC69, NLRP2, MTFP1, MEOX2, SLC27A6, MED10, TPRG1L, AFF4, TRIM44, TMC5, LYPLAL1, ZFX, IL20RA, DIO2, GNL3L, VWCE, MFSD11, SLF2, ATOSB, FAM241A, PRSS27, TMEM186, ERF, AKAP19, SDHAF1, COLEC12, FMNL2, TEPSIN, DEGS1, TXLNA, PLXDC2, MID1, MICAL3, CHD3, ZNHIT2, PTMS, ST8SIA4, ELP3, ICOSLG, PPIL2, TSPAN3, TAOK3, RASL11A, LARS1, ING2, SPRYD4, RIN2, LPIN2, PHYHIP, CNOT4, SPTLC3, PCF11, ILF3, IKBIP, LCAT, CD248, PNRC2, RAB3IL1, TMEM267, HSD17B11, PRNP, CRTC1, CASP2, MGA, THAP12, ARMS2, SDHAF3, ZNF777, PRKCZ, RPL28, ZFP36, NDUFC2-KCTD14, PERP, KBTBD2, CAP2, MT1E, CAMK2N1, LRRC8D, LLPH, NTF4, FOXO1, FABP5, CREB1, ORC5, ZNF146, DIP2C, BAZ1A, HCLS1, PABIR2, KSR1, TNFRSF10C, TIFA, ATP6V0C, RAC1, KDM2A, DKK3, ENDOD1, ADAM10, CERS4, RAB7A, GDAP2, MTSS2, MED20, TYW3, JUN, RAD54L2, APLNR, C1orf210, DCAF10, ZC3H7B, UIMC1, OVOL1, UBB, CXCR6, TTL, ZNF256, NAGK, CAPN7, DST, TFDP1, PTPN18, ELMO1, ANXA8L1, PANX1, SYNCRIP, NAT2, RSBN1L, DSN1, CNOT6, MIDN, USP4, ACYP2, VASH1, RASSF8, PCNX1, NPFFR2, ZNF691, POLL, FKBPL, ELL2, CAMTA1, PSMD11, KLHL22, FAN1, IGF1R, FAM167A, LENG9, MOSPD1, L2HGDH, TNFRSF21, HK2, KRCC1, RNPS1, SLC6A2, ARL4D, SH3BP5L, TM9SF3, DIS3, RELA, VPS8, YWHAB, DIAPH2, SLC22A23, WDR45B, SPDYE2B, TMEM100, SASH1, THRB, PPP4C, ZNF766, PPP4R3A, PPP1R12B, SKIL, LPAR6, SIRT7, SPOUT1, GTF3C5, PDGFA, MRPS2, TTYH3, ZNF160, MAGEA8, ACTN1, PRMT2IP, N4BP2L2, WDSUB1, TEAD1, ANTXR1, DSEL, STBD1, C11orf58, DEK, USO1, FAM234A, DDX11, EPHB3, FOSB, CHD2, TRIM45, ANGPT2, CLDND1, PNKD, SETD6, CALM2, ATP6V1C2, HS1BP3, POLR3A, LOXL3, H6PD, MDM4, PTP4A2, RPS29, ZNF101, CXorf38, BCDIN3D, CLSTN3, CENPB, PDGFB, YWHAH, PIGL, UQCC6, TDP2, EDC3, BNIP1, LRRC24, FAM25A, DHX33, TINAGL1, HSPA5, TRIML2, STAT4, AGAP1, SCAF4, BEX2, MRPS28, SSH3, RRP1, MARK2, ZNF703, SPG21, FAM174B, PTPRJ, MANSC1, USP31, NT5C3A, MEPCE, PPP2R3A, JUND, ARHGAP23, DUSP1, IGF2R, STAT5B, BORCS5, CDT1, TMBIM1, ZBTB4, EMP2, ZNF14, ARFGEF2, ITGB3, ZNF211, DCAF16, OGA, HMGN2, RBM12, HIC2, SPATA13, DOCK5, MGAT1, TIGAR, CBLN3, NBPF14, NOP10, SREK1IP1, CDC42SE2, MINDY3, BRWD1, SLC45A4, SYNPO, CYRIA, OAF, ARAP3, HEG1, HEY1, ZNF418, METTL1, SLMAP, CSTF2T, RELL1, ZFHX3, GLG1, WIZ, MIEF1, HSF4, IL17RA, PHC2, FBXO25, MRPL41, GRAMD2B, ARFGEF1, ZNRF3, PLEKHG4B, CMAS, RIC1, ADAMTSL4, ZNF507, C1orf162, SLC38A2, SUOX, DEXI, PLEKHO1, SUFU, ST3GAL1, MTRR, MIDEAS, ZNF316, BAZ1B, MYH10, SIGLEC1, CEP104, OSBP, MPEG1, PARP1, CREB5, EEF1A1, ASNSD1, N4BP2L1, INTS9, LGR4, ZNF57, MMP15, CTDSPL2, COPS5, PRR3, MMRN2, XKRX, DDX60L, UBE4A, LIMS3, SAR1B, CANT1, TOMM20, EID2, S100P, TP53I3, VCL, AMOTL1, GMPPA, FAM3C, DHX34, CNPY3, RPS6KA3, MTHFD1L, PDRG1, LAMB3, ZNF655, TAF1C, BCL2, EBP, NAGA, CTSV, ZNF700, MAST4, TTBK2, RIPK2, OLFML3, MSANTD2, PSMA4, ZNF462, STRN, SLC39A3, MBD2, ACOXL, GPR146, HMGB1, MAN2B2, WNT5A, ZNF518A, S1PR2, PPP1R3B, HSPBAP1, CSNK1G2, SOD3, FOXP1, C1QC, SLC19A2, HSBP1, FRA10AC1, TFRC, EXOC5, PUM2, SMAD7, ZNF227, OTUD7B, BCL2L11, PITPNA, TACC1, TMEM18, CUTC, SFT2D3, PIK3R1, ARHGEF35, SRGAP2C, C3AR1, EFEMP1, CCDC169-SOHLH2, EZH1, PPM1A, CASKIN2, ABHD16B, FHIP2A, GPR68, C7orf25, UVSSA, SOX13, NAB2, PADI1, HAUS5, FXR2, HNRNPUL2, LOXL2, NKRF, HPGD, IFNGR1, TYW1B, ABL1, SAV1, AKT2, FKBP4, SLC31A2, UBALD1, ZNF471, CDO1, RIOX2, ZNF444, ATXN7L3B, HSPG2, CLCF1, SH2D4A, TNFRSF1A, DEF8, AGO2, RABGAP1L, AIDA, ZFYVE16, RTL8A, CD4, XKR8, TIGD5, MFSD8, OLFML2B, SLC22A3, BCCIP, MTG2, GBP2, YES1, GTF2H1, PALS1, NCOR1, RPUSD1, PLXND1, MGAT3, HTRA1, G3BP1, CCDC85B, C1orf35, MAGEA11, CDK17, SLC25A51, ZC3H4, OPHN1, ATF7IP, MAP2K3, FBXW7, ZNF148, ENOSF1, CRCP, ANO2, CITED4, PAPPA2, PJA1, NID1, GRPEL1, MAP2K7, F3, CLIC4, KATNIP, PRPF38B, DDIT3, NOG, ACOX3, HSF2, SH3BP4, NRIP1, FKBP15, HEATR5A, ITPRIP, B4GALT1, ZNF552, MAGEF1, PRR14L, ADAT3, NCOA5, LZTS3, PPP2CB, ZBTB18, PLA2G2F, UTP3, JHY, YPEL5, CD34, NCMAP, OGFOD1, NOCT, VPS9D1, CUL2, RNASEH1, ARF6, TMEM175, RNF111, SMG9, BTD, TSHZ1, TRAPPC8, NEK5, ROCK2, ABI1, GRK5, MPZL1, RAB8B, INO80, AGPAT5, BTBD7, NAA60, TP53I11, ST6GALNAC4, DNAJA2, IQGAP3, SLCO2A1, FAM47E-STBD1, ARHGEF4, ZNF830, GMEB1, MAP4K4, NAV2, RDH13, C11orf98, TBC1D3B, HNRNPAB, ASF1A, THRAP3, FASTKD5, L3MBTL3, EPS8L1, PRR15, LRRC32, THAP3, KCTD12, TPST2, ASB2, MAN2A1, PHKB, IER5, IFFO2, ATP2B4, ENTPD7, PYCR3, JRKL, ADGRA2, SVIL, KLHL42, RHOG, DPY19L4, C1orf226, RSPO3, MCFD2, ZNF622, SIRPA, PXN, CD200, SNRPD1, ZNF746, ZNF791, RSRP1, STAM2, TMEM214, PCMTD2, HRCT1, ANKDD1A, MFSD12, KIF1C, TACC2, PLEKHF2, DDIT4, NUS1, TLR3, TRIP11, UBE3C, VIPAS39, ARHGAP31, SH3RF1, TTC9C, NOL3, CLDN8, MPPE1, GPR37, MYL9, PPIB, WDR20, NAV1, POLR1F, CDC34, PPFIBP2, RORA, FAM120A, MRFAP1L1, IFT22, AGTR1, CPLX1, APOL4, LHFPL6, TRMT44, UQCC4, MED26, ISY1, CD74, TBC1D22A, EPC1, TLE3, HARS2, SLC16A1, CCDC90B, HSD3B1, TRMT9B, NSUN2, TLCD5, ZNF446, STXBP1, IQGAP2, SPIN2A, EGLN3, OBI1, ITPRID2, INPP5F, S100A16, KIF2A, RAB5A, KLHL24, ITM2B, PKNOX1, RNF14, ATP2A2, GJA4, SDF4, TSC22D4, ANKRD13A, AGRN, MARCHF4, RARA, TMEM125, CRYBG2, DYRK2, TOR3A, CLIP1, COQ10B, HMGB2, ZNF165, SLC48A1, PLOD2, ANK3, KIAA1549, PRDM10, MTHFS, PRAF2, ZBTB33, ERRFI1, FAM222B, VOPP1, SLC6A12, TAF4B, ZFP62, UPK2, FBXO31, GPSM3, ADK, DDX28, FOXN3, WNT2, THY1, ZMAT2, MYCBP2, TMEM266, MAP3K2, CHD7, CORO2A, GALNT2, RSRC1, ATP6V0E1, BCORL1, ABCC9, SLC61A1, SH3BP5, BMPR2, ATG16L1, ZNF506, GTPBP4, SNAI1, CSF3R, BTBD6, NSD3, ANKS1A, ZNF274, AP1AR, TBC1D1, CDK12, CDA, PRPF18, FRG1, JCAD, MICU3, REEP5, TOR1AIP2, ERLIN1, RCN1, SEC62, ZNF331, COL17A1, BTN2A1, SCAF1, CHD9, FAM149B1, TBCEL, NNMT, RDH11, SERPINB6, DHX32, PRRG4, HS6ST1, EIF5B, VRK2, SRCAP, RNF166, MACROH2A1, ACP5, TRPV4, TLN2, ZNF276, AXIN2, ZBTB26, ZMYND8, ZCCHC17, TMEM97, TMEM184A, KCTD6, UBA1, STX6, RAB1A, GATAD1, FAT1, DGAT1, GPAT4, POLR1A, ZNF254, ARNT2, MRTFB, CNPPD1, GPR107, GAL3ST4, TNK2, POC1A, EFNB2
